Paper: PMC6987473
Gene lists read by software from the paper's tables and supplementary files (Rummagene). Names were converted to human gene symbols, whatever the organism studied; row order is not kept.

Column: fimmu-10-03039.nxml--Exhaustion_markers
Caption: for which suitable reagents were available for cytometry were then selected for further analysis (**Table 1**)  Exhaustion markers for TEX profiling2B4AmphiregulinCCL3CCR7CD38CD39CD7CD73CD127CTLA-4CXCL10CXCR5EomesGranzyme KHeliosIFN-γIL-2IL-10IL-21Lag-3PD-1Ptger2TCF1TIGITTNFTOXXCL-1
Genes (16): ENTPD1 CD7 CCR7 IL7R TOX TIGIT IL2 CD38 HNF1A TNF NT5E CCL3 IL10 CXCR5 CTLA4 CXCL10
